Paper: PMC8053745
Gene lists read by software from the paper's tables and supplementary files (Rummagene). Names were converted to human gene symbols, whatever the organism studied; row order is not kept.

Column: 477_2021_Article_2021.nxml--SC_PE; 477_2021_Article_2021.nxml--SC
Caption: The corresponding cross-validation results of the presented approach from soft-data are displayed in Table **8**  Our approach. Averaged SMAPEs, based on 10 running of random 10-fold cross-validation, for testing trigonometric regression combined with Classical (C.) and Bayesian (B.) residual analysisC1C2C3C4C5C6C7C8C9C10C11C12C13C14C15C16C17M.T.
Genes (10): C12orf57, C2, C3, C4A, C5, C6, C7, C9, PLAC8, SUPT20H
